Paper: PMC11604757
Source: Rummagene, which extracts columns of genes from supplementary tables. Genes are given as human symbols even where the study used another organism, and not in the table's order.

Column: 41467_2024_54620_MOESM4_ESM.xlsx-Fig_6A-Unnamed_1; 41467_2024_54620_MOESM4_ESM.xlsx-Fig_6A-Unnamed_5
Genes (11): CCL3, TREM1, CXCL9, CCL2, TIMP1, CXCL10, CCL5, CXCL1, CXCL13, IL6R, CXCL12
